Source: Rummagene, which extracts columns of genes from supplementary tables. Genes are given as human symbols even where the study used another organism, and not in the table's order.

Genes (5): DOP1B, MON2, VPS26A, VPS29, VPS35
Column: 41467_2018_Article_6114.nxml--SNX3_Interactor
Caption: To ensure a low level of transgene expression, we stably transduced retinal pigment epithelial (RPE-**1**)  Fold enrichment and number of peptides detected for components of the retromer and MON2 and DOPEY2 in the SNX3 proteomicsVPS35VPS29VPS26AMON2DOPEY2

Paper: PMC6137200
